Paper: PMC2063696
Source: Rummagene, which extracts columns of genes from supplementary tables. Genes are given as human symbols even where the study used another organism, and not in the table's order.

Column: jcb1720645.nxml--Accepted
Caption: **Table I**  The Arf family GTPases: summary of names, identifiers, and NH2-terminal sequencesARF1ARF3ARF4ARF5ARF6ARL1ARL2ARL3ARL4ARL7ARL9ARL5ARL5BARL12ARL6ARL8AARL8BARL10AARL11ARL10ARFRP1SAR1ASAR1BARD1 (α)
Genes (29): ARF1, ARF3, ARF4, ARF5, ARF6, ARFRP1, ARL1, ARL10, ARL11, ARL13A, ARL13B, ARL14, ARL15, ARL16, ARL2, ARL3, ARL4A, ARL4C, ARL4D, ARL5A, ARL5B, ARL5C, ARL6, ARL8A, ARL8B, ARL9, SAR1A, SAR1B, TRIM23

Column: jcb1720645.nxml--Previous
Genes (28): ARF1, ARF3, ARF4, ARF5, ARF6, ARFRP1, ARL1, ARL10, ARL11, ARL13A, ARL13B, ARL14, ARL15, ARL2, ARL3, ARL4A, ARL4C, ARL4D, ARL5A, ARL5B, ARL5C, ARL6, ARL8A, ARL8B, ARL9, SAR1A, SAR1B, TRIM23

Column: jcb1720645.nxml--Former
Genes (22): ARF1, ARF3, ARF4, ARF5, ARF6, ARFRP1, ARL1, ARL10, ARL11, ARL2, ARL3, ARL4A, ARL4C, ARL5A, ARL5B, ARL5C, ARL6, ARL8A, ARL8B, ARL9, SAR1A, SAR1B
